Gene lists read by software from the paper's tables and supplementary files (Rummagene). Names were converted to human gene symbols, whatever the organism studied; row order is not kept.

Genes (6): HK1, HK2, KRT3, KRT4, HK3, KRT5
Column: Table_1.XLSX-RNAseq_samples-ID_1

Genes (570): SBF1, CUL9, CAV3, HSPH1, MYL9, PLXNB2, LRP4, CASP9, BIRC2, FITM1, ENO3, FAM234A, MRPL28, RIPK1, SRPK3, HSPA4, GDPD3, OLFML3, SIK1, FHOD1, EMC10, CAVIN2, MAP3K1, ROCK2, NES, GLUL, PLPP7, ZFP62, POLR3D, EFHD2, SNTA1, GPAA1, NT5DC3, ITGA5, CASQ1, PDE4D, ACTN4, PTCD3, INF2, MAP2K3, PAXBP1, KDM5C, ANXA4, PPDPF, IQCB1, SNRNP70, OCIAD2, ACTB, EPS8, PYGB, TNNT3, ZNF34, MT-ND4, EXOC3, CREBL2, ZFAND5, RGCC, EFHD1, HSPB8, GRAMD1A, SFSWAP, EIPR1, KHDRBS1, RAP2C, DAPK3, GMPR, MTG1, VASH2, NDUFS8, FKBP5, RASA3, KRTCAP2, EMC9, SMIM10L1, ANKRD2, SGSM3, GADL1, CHRNE, RND3, E4F1, TLE4, DNTTIP1, UQCRB, CAV2, MYO18A, CACNA1S, NDUFS1, PFKM, KLHL30, CCL2, PEBP4, KIAA1143, SRSF9, ABRA, MYO6, PFKFB3, COX17, FAM13C, EDC4, ATP2A1, TFCP2, ANKRD10, WDR37, DAGLB, REEP1, GYPC, SDC4, TUBGCP2, ABCC5, SLIRP, SHROOM4, PTGES2, ARHGAP5, TRIP10, SNAPC4, SPRED2, SLC29A2, PARP3, AMPD3, SYF2, PER1, CLK3, JAM3, INTS1, MAB21L1, RAB28, DYSF, SP3, PBLD, SUMO3, CFAP100, OSBPL2, ACTN2, HHATL, STK11, FAM193B, RAB34, PDGFRA, MED29, BIN1, C1QTNF2, NUP88, DCK, DLGAP4, AADAC, ALDOA, GPI, SLC22A3, PHACTR2, TMEM52, ANAPC2, DDX20, MT-ATP6, HBS1L, ZYG11B, MAB21L2, SCP2, IMPA2, SPRY1, GTPBP4, LIMA1, ARHGDIB, TRIM63, CD68, CDKN1A, SAFB, CA14, MYOM2, ARHGAP30, NEXN, LDB3, TRAF2, MAU2, BAIAP2, GRINA, NXF1, MRPL40, OGT, SEMA3B, LAMC2, SPRY2, DLG2, SULT1C4, DDC, WDR45, ADIPOQ, NUP210, CWF19L1, SP1, ZNF576, ZC3HAV1L, SH3RF2, SMAD5, GBF1, MT-ND4L, PAFAH1B2, PFKFB4, NOP56, STX7, STXBP6, TMCO6, CRYAB, MT-ND2, CREM, CABYR, OSBP, CARHSP1, TINAGL1, ETS1, ZNF664, TLR4, MMAB, CCAR2, GRIP2, THG1L, PPP1R15A, NEK6, EBF2, VEGFB, MDFIC, METAP1D, TNFSF12, GPR157, AAMDC, PAK2, RDH5, LAP3, ARID5B, INAFM1, TRMT1, ADAM15, M6PR, ARHGEF12, SMAD1, POLR2A, XIRP1, UNK, EFEMP1, COX7A2L, NDUFS7, HYPK, RAB24, RRAGA, TSPAN14, LPIN1, PCDHAC2, PCID2, RAB26, GABPB2, MRPL54, OBSL1, RNF216, DENND4B, THYN1, FLNC, MT-CO1, FAM131A, CAPN3, ADSS1, NAA16, HTATIP2, NOX4, RXRA, NDUFA8, PCNT, PRKAR2B, TASOR, COPS7A, MRM2, ALPK3, ANXA3, CAV1, SPARCL1, AKAP7, PDZD11, SH3GLB2, COX7B, TRAF7, PIP4K2A, ARRDC2, BIRC3, RORC, ANKRD1, DNAJB1, PMP22, LAS1L, POLR3H, CARD6, STX2, PLN, HSPB2, MET, DOT1L, RBM10, BCL6, ART3, MYO18B, NR2F2, DNAL1, THAP4, AP2S1, MT-CO2, TNNC2, TCAF1, GUCD1, CCNL2, PYCARD, PSMB1, NHP2, ISLR, ZNRF1, BIN3, THADA, NRIP2, USP2, DGAT1, MYLIP, PDCD4, APOD, RESF1, RAPSN, JSRP1, TTC8, SP4, AMBRA1, METRNL, TRIM72, BICDL1, RUBCN, SIK3, ZFP36L1, YIF1B, INSYN1, FGF1, CIB2, MAP2K2, RAB3IL1, DYNC1H1, HRC, CSRNP1, GRTP1, MT-CO3, GNG2, RASSF3, RBM6, PXDN, FAM133A, AMZ2, SAFB2, SLC25A28, BAG3, TRIB1, STIM1, ERCC8, LAMC1, RMND5B, H1-0, F13A1, HSF4, DCXR, TAGLN, AMT, CAD, SLC39A10, IL15, RRP9, MLXIP, RCC1L, BTBD6, UFD1, PRRX1, AARS2, DUSP26, MAN2C1, ACTN3, RNF123, RBL2, HSPA1A, TTN, ERBIN, PGLS, INTS11, HDAC10, TMEM242, MACROD1, MT-ND1, COL15A1, DSTN, ATP1A2, TMEM201, MT-ND3, CYB5A, RNF207, RCSD1, MT-ND6, FBP1, KLF6, TRAPPC1, YIPF7, VPS26B, KLHL40, RGS5, NDUFS3, ATG2A, DENND6A, DHDH, COX6A2, ALKBH7, TUBA8, FOXP1, S100A14, FAM177A1, GSTM5, YBX3, FAR1, CHD7, TNNI2, ARVCF, IL33, ABHD4, TMEM147, FASTK, GPAT4, HLTF, USP28, STAT1, MRPL24, ZNF784, PAF1, CCDC146, NRAP, GRB10, AK1, NID1, SRRT, RASGRP3, CD44, PGAM2, MYLK2, XPC, MAPT, MYD88, ARMC12, CCDC93, PSMG3, RHOJ, ITIH5, POLR2L, DNAJA4, ACADM, CEP295, LUC7L, CDKN1C, COX7C, LGALSL, GADD45G, PEX26, OSR2, HSPA6, ELK3, ATF3, GCN1, ZNF219, FAHD1, ELL2, BRD8, CUL1, PYGM, ALPK2, ADGRA3, HSF1, CPT1A, EGLN2, MARCKS, KANK3, SSC4D, PTOV1, HSPB6, UQCC2, DEPDC5, LRRFIP2, C6orf136, TNFRSF12A, PABPN1, ELF4, LDHA, B3GNT2, FGF7, PDLIM7, ANKZF1, GNA12, PACSIN3, MT-CYB, RABEP2, FEZ2, MYBPH, TRIM55, MYL11, KDM4B, LUC7L3, CA4, PNISR, ARMC8, RHBDD3, IVNS1ABP, TC2N, MGA, ARHGAP20, CLK2, ADPGK, PPP1R12B, MAST2, CRYZ, MRPL21, CARF, PJA2, MUSTN1, HIC1, PRICKLE1, ASB8, MTSS2, MT-ATP8, OSTF1, CDK3, NFX1, PKD1, DENND6B, NMRK2, DAPK2, ITPA, GNG11, ZSCAN26, CDKN1B, MYBPC2, JAK2, PHPT1, XDH, PHRF1, CWF19L2, KITLG, VAMP8, MAT2B, CDC42BPB, GAPDH, PFDN6, PLEKHA3, ULK1, ITIH4, TUBGCP6, TCF4, DBP, ING1, C17orf58, VTA1, ATP6V0A1, FBRSL1, SPRED1, PLA2G4A, MMP14, CEBPD, WDR91, SIVA1, TSNAX, MYADML2, FABP3, SUCLG2, ZEB2, ZFYVE26, MAPK12, PKM
Column: Table_1.XLSX-DEGs-Gene

Genes (358): CLK3, ITGA5, ROCK2, THYN1, DDX20, ABRA, TSPAN14, DLGAP4, MRPL24, BICDL1, NDUFS8, POLR3H, CHD7, CDC42BPB, RASA3, PLXNB2, MLXIP, ADAM15, FAM131A, BRD8, AK1, XDH, ALPK3, OBSL1, LUC7L, DDC, VPS26B, IVNS1ABP, TRIB1, ATG2A, MET, ACTN3, STK11, PER1, CAV3, TNFRSF12A, HSF4, PSMB1, PFDN6, PKM, MAN2C1, METAP1D, TINAGL1, RIPK1, ATP1A2, ANKZF1, TRIP10, USP28, LDHA, HSPB6, WDR37, ARVCF, SIVA1, XIRP1, WDR91, REEP1, PARP3, ITIH4, TMEM52, ATF3, SNRNP70, HSF1, DOT1L, NRAP, LRRFIP2, CSRNP1, EIPR1, AARS2, EXOC3, COX6A2, DYSF, HDAC10, RRP9, TRMT1, ATP6V0A1, MRPL40, SGSM3, AMT, SRRT, AMZ2, TRIM72, KDM4B, RAPSN, NFX1, PTOV1, INF2, RDH5, ADSS1, HSPA1A, SLIRP, SH3GLB2, CCDC93, PDLIM7, ART3, KANK3, GCN1, KRTCAP2, ANKRD2, GPR157, EMC9, TRIM55, MAST2, MYBPH, GRIP2, MAP2K2, AMPD3, SLC22A3, DENND6B, ZNF784, PDE4D, DNAJA4, ING1, OGT, MYL11, ANAPC2, JAM3, HSPA4, TRAF7, RMND5B, NMRK2, ARRDC2, MMAB, YBX3, ZNRF1, TNNT3, MYADML2, ZNF34, SRPK3, FAHD1, CAPN3, TMEM147, PEX26, WDR45, TRAPPC1, MYO18B, MTG1, ARMC12, SNAPC4, GRTP1, ACTN2, FKBP5, TUBA8, TRIM63, BCL6, FBRSL1, RNF207, CDK3, HSPA6, HSPH1, NUP210, GAPDH, COX7B, BAG3, PFKFB3, OSBP, ULK1, ZFYVE26, FHOD1, INAFM1, POLR3D, VEGFB, NHP2, ACTN4, RBM10, BTBD6, ATP2A1, MTSS2, AMBRA1, CUL1, PBLD, GADL1, CWF19L1, MRPL54, HBS1L, CLK2, YIF1B, LRP4, PLPP7, ARID5B, E4F1, FAM234A, MYO18A, PAXBP1, GLUL, ENO3, MYOM2, FITM1, PGLS, HSPB8, TUBGCP2, TMCO6, MAU2, GYPC, CA14, HSPB2, GPAT4, MUSTN1, PSMG3, SIK3, DGAT1, DNAJB1, TNNI2, EDC4, LPIN1, BIN1, CREM, GMPR, SIK1, KLHL40, ELL2, EGLN2, SDC4, RBM6, PAF1, ALKBH7, USP2, RORC, SEMA3B, NXF1, MAPK12, INTS11, MACROD1, PPP1R15A, RHBDD3, NUP88, MYLK2, CAD, PCNT, POLR2L, SSC4D, BAIAP2, XPC, SLC29A2, LAS1L, CDKN1A, EMC10, METRNL, MRPL28, TRAF2, PTCD3, TLE4, SNTA1, NEXN, NT5DC3, FLNC, NES, AAMDC, PHPT1, SFSWAP, INSYN1, CACNA1S, MYBPC2, NOP56, SLC25A28, TMEM201, GDPD3, RXRA, SH3RF2, INTS1, CD68, TUBGCP6, GRAMD1A, ELF4, GPI, ZNF576, SAFB, NDUFS3, CFAP100, COX17, CHRNE, GUCD1, SAFB2, GPAA1, CASQ1, ANKRD1, FAM193B, ASB8, GRB10, CCAR2, DAPK3, ALPK2, RGCC, MRPL21, GADD45G, PMP22, NDUFA8, ABHD4, STIM1, RAB24, ALDOA, KDM5C, CEP295, PCID2, PACSIN3, HHATL, S100A14, KLHL30, THAP4, HYPK, POLR2A, PHRF1, NDUFS7, PEBP4, C6orf136, HRC, TTN, CCNL2, TNNC2, CUL9, PPDPF, CABYR, PFKM, AP2S1, MAPT, GBF1, COX7C, PKD1, SBF1, UFD1, GTPBP4, LDB3, RCC1L, DENND4B, PYGM, PTGES2, DEPDC5, RAB26, RABEP2, JSRP1, DAPK2, UQCC2, MAP2K3, CEBPD, YIPF7, DAGLB, ZFAND5, ITPA, CIB2, CPT1A, PGAM2, FASTK, CA4, RNF123, UQCRB, DHDH, PFKFB4, DUSP26, DYNC1H1, PXDN, GRINA, ABCC5, DNTTIP1, ANKRD10, ZNF219, MED29, ADGRA3, CRYAB, PYGB
Column: Table_1.XLSX-DEGs_UP-Gene

Genes (212): ARMC8, PCDHAC2, FAM133A, OLFML3, GSTM5, PRRX1, MT-CO2, LIMA1, C17orf58, PABPN1, SRSF9, PHACTR2, SPRED1, CYB5A, RUBCN, RAB28, PRICKLE1, ADPGK, SP4, DENND6A, ZEB2, RAB3IL1, ACADM, SMAD1, CDKN1C, CAV1, RHOJ, ANXA3, MYLIP, LGALSL, TFCP2, GABPB2, ZC3HAV1L, DCXR, LAMC1, FABP3, THG1L, RASSF3, TLR4, VAMP8, GNG2, SMIM10L1, BIN3, ETS1, CASP9, NR2F2, F13A1, MT-ND4, STX2, TSNAX, CARD6, EFEMP1, CREBL2, MYL9, NAA16, RCSD1, SPARCL1, ITIH5, TASOR, OSTF1, DLG2, MT-CYB, ELK3, AADAC, FEZ2, MYO6, ZNF664, HIC1, RRAGA, SMAD5, OCIAD2, ZFP36L1, DNAL1, MGA, MT-ND3, SP1, FGF1, STX7, GNA12, APOD, KLF6, MT-ND4L, LAMC2, ARHGDIB, SP3, TNFSF12, RNF216, ZYG11B, EFHD1, MT-ND6, TAGLN, CAV2, MAT2B, OSR2, CARF, ERBIN, SCP2, JAK2, MDFIC, MT-ND2, DSTN, RAB34, IL15, PDZD11, ARHGEF12, MT-CO1, PPP1R12B, BIRC2, GNG11, BIRC3, FBP1, DBP, MT-ATP6, PLEKHA3, COPS7A, EPS8, PLN, B3GNT2, IQCB1, SPRED2, CCL2, PDGFRA, ACTB, HLTF, ISLR, LAP3, SYF2, CD44, SPRY1, FAM13C, ADIPOQ, MAB21L2, TC2N, CAVIN2, FGF7, MT-CO3, M6PR, TCAF1, FAR1, EBF2, MAB21L1, CCDC146, ARHGAP30, FAM177A1, PIP4K2A, PJA2, FOXP1, COX7A2L, SUCLG2, LUC7L3, RESF1, PYCARD, CARHSP1, IL33, PDCD4, RND3, ANXA4, SUMO3, STAT1, TCF4, ARHGAP20, AKAP7, MRM2, ZFP62, KITLG, ZSCAN26, COL15A1, MYD88, MT-ATP8, CRYZ, RAP2C, NDUFS1, OSBPL2, NOX4, KHDRBS1, CDKN1B, C1QTNF2, NRIP2, NID1, MMP14, RASGRP3, TTC8, NEK6, IMPA2, SHROOM4, EFHD2, RBL2, STXBP6, MAP3K1, HTATIP2, TMEM242, UNK, VTA1, SPRY2, SLC39A10, PLA2G4A, SULT1C4, PAK2, THADA, PRKAR2B, ERCC8, RGS5, DCK, VASH2, PNISR, ARHGAP5, MARCKS, MT-ND1, KIAA1143, H1-0, PAFAH1B2, CWF19L2
Column: Table_1.XLSX-DEGs_DOWN-Gene

Genes (5): NDUFS8, ANXA3, COX6A2, MAPK12, CYB5A
Column: Table_1.XLSX-qPCR-Gene

Paper: PMC11987512
